Paper: PMC11578980
Source: Rummagene, which extracts columns of genes from supplementary tables. Genes are given as human symbols even where the study used another organism, and not in the table's order.

Column: fimmu-15-1488055.nxml-Table_2-Nearest_gene
Genes (5): CDH17, EHD3, LEPR, NEIL3, PCSK1

Column: Table1.docx-0-Gene
Genes (20): ADAR, CXCL10, EIF2AK2, GAPDH, IFIT3, ISG15, ISG20, JAK1, MX1, PIAS1, PTPN6, SOCS1, SOCS3, STAT1, STAT2, STING1, TRIM22, TRIM8, USP18, ZNF350
